Gene lists read by software from the paper's tables and supplementary files (Rummagene). Names were converted to human gene symbols, whatever the organism studied; row order is not kept.

Genes (10): ATP5PF, F10, F11, F12, F2, F3, F5, F7, F8, F9
Column: 41598_2024_Article_73742.nxml-Table_4-F

Paper: PMC11450063
